Paper: PMC9130572
Source: Rummagene, which extracts columns of genes from supplementary tables. Genes are given as human symbols even where the study used another organism, and not in the table's order.

Column: fcvm-09-897815.nxml--Gene
Caption: up of six members: GSDMA, GSDMB, GSDMC, GSDMD, GSDME, and GSDMF, as shown in **Table 1**  Characteristics of GSDM family proteinsGSDMAGSDMBGSDMCGSDMDGSDMEGSDMF
Genes (5): GSDMA, GSDME, GSDMB, GSDMC, GSDMD
